Source: Rummagene, which extracts columns of genes from supplementary tables. Genes are given as human symbols even where the study used another organism, and not in the table's order.

Genes (256): ADAR ADK ADSL AFP AICDA AK1 AK7 AMBP AMPD1 AMPD2 AMPD3 APOA2 APOC3 APOH ATF4 ATF6 ATIC BHLHE40 BHLHE41 BPI BRD3 BST1 CABIN1 CACNA1C CACNA1D CACNA2D3 CACNB2 CACNB3 CACNG1 CACNG4 CACNG5 CACNG8 CAMK2B CAMK2G CAMP CANT1 CATSPER1 CCDC47 CD14 CD180 CDC25B CDK10 CFTR CIITA CMPK2 CNIH2 COXFA4L3 CRP CTSF CXCL8 CYBA CYP27B1 DCK DDIT3 DHX58 DUSP1 DUSP2 ECSIT EIF2AK3 ELANE EN2 ENTPD1 ENTPD5 EPSTI1 ESR1 ESRRA FASN FGG FOSB GBP1 GBP2 GMPR GRIA1 GRIA4 GRIN2A GRIN2B GRM6 GRM7 GRM8 GRN GUK1 HERC5 HERC6 HLA-DMA HLA-DMB HLA-DPA1 HLA-DQA2 HLA-DRB5 HMGB1 HMOX1 HPRT1 HSP90B1 HSPA2 ICAM1 ID2 IFI27 IFI27L1 IFI35 IFI44 IFI44L IFI6 IFIH1 IFIT1 IFIT2 IFIT3 IFIT5 IL18 IL1A IL1B IL1R1 IL1RAP IL33R IL6 IMPDH2 IP6K2 IRAK1 IRAK2 IRAK3 IRAK4 IRF1 IRF2 IRF3 IRF4 IRF5 IRF6 IRF7 IRF8 IRF9 ISG15 ISG20 KCNMB2 LGALS3 LY96 MAML1 MAPK1 MAPK13 MEF2D MGAT4A MMP13 MMP2 MMP7 MPO MSC MTCH2 MX1 MX2 MYD88 MYOD1 NADSYN1 NCAM1 NEFL NMNAT2 NOD2 NOS2 NOX1 NOX3 NOX5 NR1D1 NR1H2 NR1H4 NR4A1 NRBP1 NT5C NT5C1B NT5C2 NT5E NUDT12 OAS2 OAS3 OASL ODC1 PARP12 PARP14 PARP9 PDE10A PDE11A PDE1A PDE2A PDE3A PDE3B PDE4A PDE4B PDE4C PDE6A PDE6H PDE7B PDE9A PDZK1IP1 PELI1 PELI2 PER2 PPARG PPM1B PRKAR2A PRKX PRTN3 PTGS2 RAB12 RAP1GAP2 RARA RASGRP1 RETN RIGI RNASEL RNF135 RORA RRM2B RSAD2 RTP4 S100A12 S100A8 S100A9 SAA2 SAMD9L SCARB1 SCARB2 SERPINC1 SERPIND1 SIGIRR SLC16A1 SLC16A8 SLC39A10 SNRK SNW1 SP100 SP4 SPG7 SRF STAT2 TCF4 TENT2 TIRAP TK2 TLE1 TLE2 TLE4 TLR1 TLR2 TLR4 TLR5 TLR7 TLR8 TMEM18 TOLLIP TRIM25 TYMP UBA7 UBE2L6 UCKL1 UMPS UPP1 USP18 VDR XAF1 XBP1 ZNF653
Column: mmc17.xlsx-The_subnetwork-Gene_1
Caption: shared some molecular profiles with “episodic mood disorders” (ICD: 296) in NC10.M01 (Fig. S19, **Data S18**)  Data S18The first-neighbor PPI subnetwork of the genes with 296, 487 and 480

Genes (298): ABCC8 ADA ADAR ADK AK1 AK2 AK5 AK7 AKAP5 AMPD1 AMPD3 APRT ATF4 ATF6 BHLHE40 BMAL1 BPI BRD2 BST1 CACNA1C CACNA1D CACNA1E CACNA1F CACNA1G CACNA1H CACNA1I CACNA1S CACNA2D1 CACNA2D2 CACNA2D4 CACNB2 CACNB3 CACNB4 CACNG4 CACNG8 CAMK2A CAMK2D CAMK4 CAMP CANT1 CATSPER1 CD14 CDA CDC25B CIITA CMPK1 CNIH2 CPEB1 CREB1 CRP CSDE1 CXCL8 CYBA CYBB DCK DCTD DDIT3 DDX60 DLG1 DLG3 DUSP5 EIF2AK3 ENTPD1 ENTPD4 ENTPD5 ENTPD6 EPB41L1 EPSTI1 ERN1 ESRRB ESRRG ETS2 FCN1 FKBP1B FOSB FUT8 GBP1 GBP2 GMPR GMPS GRIA1 GRIA3 GRIA4 GRIK1 GRIN1 GRIN2A GRIN2B GRIN3A GRM3 GRM4 GRM7 GUK1 HERC5 HERC6 HLA-DMA HLA-DMB HLA-DPA1 HLA-DPB1 HLA-DRB4 HLA-DRB5 HMGB1 HNF4A HNF4G HPRT1 HPS1 HPS3 HPS4 ID1 ID3 IFI27 IFI30 IFI44 IFI44L IFI6 IFIT1 IFIT2 IFIT3 IFIT5 IFITM1 IL18 IL1B IL6 IMPDH1 IMPDH2 IP6K2 IRAK1 IRAK3 IRAK4 IRF2 IRF3 IRF4 IRF5 IRF6 IRF7 IRF8 IRF9 ISG15 ISG20 ITIH1 ITIH3 ITPA KCNJ11 KCNMB2 KCTD15 LY96 MAML2 MAML3 MAPK10 MAPK7 MAPK8 MAPKAPK2 MDM2 MEF2A MEF2C MEF2D MGAT2 MGAT3 MMP1 MMP9 MTF1 MX1 MX2 MYD88 MYEF2 NADK NADSYN1 NAMPT NAPRT NCAM1 NCF2 NCF4 NCOR1 NFIL3 NMNAT1 NMNAT2 NMNAT3 NNMT NOD2 NOS2 NOS3 NOX1 NOXO1 NPAS2 NR1D1 NR1D2 NR1H2 NR2C2 NR2E1 NR2F1 NR2F6 NR4A2 NR5A1 NR5A2 NT5C NT5C1B NT5C2 NT5E NT5M OAS1 OAS2 OLR1 PARP9 PDE10A PDE11A PDE1A PDE1C PDE2A PDE3A PDE3B PDE4A PDE4B PDE4C PDE4D PDE6B PDE6C PDE6H PDE7A PDE7B PDE9A PDZK1 PELI1 PER2 PER3 PIM2 PKMYT1 PNP PPARD PPARG PPM1B PPM1M PRKACB PRKACG PRKG1 PRKX PTGS2 PTPA QPRT RAB32 RARA RARB RASGRF1 RASGRP1 RASGRP2 RASGRP3 RASGRP4 RIGI RNASEL RNF135 RNF19B RORA RORB RORC RSAD2 RXRA RXRG RYR2 RYR3 S100A12 S100A9 SAA1 SAA2 SAMD9 SAMD9L SCARB1 SCARB2 SCD SFN SIPA1 SLC16A3 SLPI SP100 SPG7 STAT2 STING1 TAS1R1 TCF4 THRA THRB TIRAP TK2 TLE4 TLR1 TLR2 TLR4 TNF TNFSF13B TOLLIP TRIM25 TRIM26 TSPO UBA7 UBE2L6 UBR4 UCKL1 UPP2 VEGFA XAF1 XBP1
Column: mmc17.xlsx-The_subnetwork-Gene-2
Caption: shared some molecular profiles with “episodic mood disorders” (ICD: 296) in NC10.M01 (Fig. S19, **Data S18**)  Data S18The first-neighbor PPI subnetwork of the genes with 296, 487 and 480

Genes (193): ACIN1 ACOT13 ADORA2B AGO4 AK1 ARFGAP2 ARHGAP19 ARHGAP4 ARL2BP ARPC1A ASCC2 ATL3 AURKB BARD1 BIK BST1 BTN3A3 C3AR1 CASTOR1 CCNB2 CD300LF CD38 CD81 CDC20 CDC45 CDCA5 CEP55 CHAMP1 CKAP4 CLIC1 COLGALT1 COQ8A COX5A COX6A1 CPT2 CSNK1G2 CUL1 DENND5B DENND6B DERA DYNLT1 EMP1 EOMES EP400 EPSTI1 ETFA EXOSC4 FCER1A FCGR1A FH FHIP1B FOSB GALM GINS2 GSE1 GUCD1 H2AC20 H2AJ H3C12 H4C12 HERC5 HERC6 HMGN4 HNRNPUL2 HP IER3 IFI27 IFI44 IFITM3 IGF2BP3 IGK ISG15 JAML JUN KIFC1 KLF13 KLHL22 LAMC1 LAP3 LDHA LIG1 LLGL1 LPAR2 LPCAT2 LTB4R LY6E MAP6D1 MAU2 MBD6 MCEMP1 MCM6 MED12 MEF2D MICAL1 MX1 MYCBP2 MYDGF MYL12A MYL6B NADSYN1 NDST2 NDUFA9 NDUFAB1 NDUFV2 NECAP2 NOL10 NR1D1 NSMF NUP205 P2RY8 PAM PARK7 PBXIP1 PCMT1 PDHX PDIA5 PDSS2 PDZK1IP1 PFAS PGGHG PHB1 PLGRKT PLP2 PNOC PPM1F PPP3CC PRPF8 PRR5L PSMA5 PSMB2 PSMB3 PSMB5 PSME2 PTGER4 RASAL3 RBBP7 RETN RETREG2 RGS19 RNF144A RNF220 RPS19BP1 RRM1 RTF1 S1PR5 SACK1F SALL3 SCAP SCARB2 SCD SDAD1 SERTAD2 SET SIN3A SLC12A9 SLC2A5 SLC9D1 SPATS2L SPRYD3 SPSB3 SRP72 SSNA1 SUCNR1 SUMF1 SUMO3 SUN2 TAF12 TAF4 TBC1D14 TIMM10 TMEM106C TMT1B TMX2 TNFRSF10C TOMM40 TOP3B TYK2 TYMS TYW1 UCKL1 VDAC1 VPS26B YBX1 YEATS4 YWHAQ ZBTB44 ZC3H18 ZMYND15 ZNF175 ZNF317 ZNF653 ZNF692 ZNF91
Column: mmc17.xlsx-487-Genes
Caption: shared some molecular profiles with “episodic mood disorders” (ICD: 296) in NC10.M01 (Fig. S19, **Data S18**)  Data S18The first-neighbor PPI subnetwork of the genes with 296, 487 and 480

Genes (197): ABHD16A ACAA1 ACIN1 ADM AGO4 AKIRIN2 ALPL ARHGAP19 ARHGAP4 ARL2BP ATF6 BARD1 BASP1 BRI3 BST1 BTN3A3 C3AR1 CARD11 CD2BP2 CD300LF CD38 CD81 CDC42EP3 CDS2 CEBPA CEBPD CHAMP1 CLIC3 COLGALT1 COX5A CPT2 CUL1 CYBA CYBC1 DDOST DENND2D DENND5B DERA DOK3 DRAM1 EMP1 EPSTI1 ESYT2 ETFA EVL FAU FBN2 FCER1G FCGR1A FES FGFBP2 FH FHIP1B FHOD1 FPR1 GALM GCN1 GLOD4 GNA15 GPR84 GZMH H2AC20 H3C12 HERC5 HERC6 HK3 HMGN4 IER3 IFI27 IFI44 IKBKG INTS9 IRAK4 ISG15 JAML JUN JUNB KLF13 KLRB1 LAP3 LIG1 LIN7A LPAR2 LPCAT2 LTB4R LY6E MAP6D1 MAU2 MBD6 MCEMP1 MCM6 MED12 MICAL1 MRPL23 MTF1 MX1 MYCBP2 MYD88 MYDGF NADSYN1 NARF NDST2 NDUFA9 NDUFAB1 NDUFV2 NOP10 NQO2 NRDC NSUN2 NUP205 NUP214 OFD1 OPLAH OSM PAM PDHX PDIA5 PDZD8 PDZK1IP1 PFAS PGGHG PHB1 PLBD1 PLP2 PNOC PPM1F PPP3CC PRF1 PRKCH PRPS1 PSMA5 PSMB2 PSMC5 PSME2 RAB32 RASGRP1 RBBP7 RETREG2 RGS14 RIT1 RNASE2 ROPN1L RRAGD RRM1 S100A12 S1PR5 SAR1A SCARB2 SCD SDAD1 SET SH2D1A SH3YL1 SIGLEC9 SLC12A9 SLC16A3 SLC2A3 SLC2A5 SLC9D1 SLPI SMARCA4 SPATS2L SPSB3 SRP72 ST3GAL4 STAT4 SULT1B1 SUMF1 SUMO3 TBC1D14 TIMM10 TIRAP TK2 TKT TLR2 TLR4 TMEM106C TMT1B TMX2 TNFRSF10C TOMM40 TYK2 TYMS TYROBP UBR4 UBTD1 UCKL1 UQCRQ VDAC1 VNN1 VPS9D1 YEATS4 YWHAQ ZDHHC12 ZMYND15 ZNF175 ZNF692
Column: mmc17.xlsx-480-Genes
Caption: shared some molecular profiles with “episodic mood disorders” (ICD: 296) in NC10.M01 (Fig. S19, **Data S18**)  Data S18The first-neighbor PPI subnetwork of the genes with 296, 487 and 480

Genes (125): ADAM19 ADAMTS16 ADCYAP1R1 ADGRL4 ADM AMPD3 ANK3 ANKRD27 AS3MT ATP6V1B2 BPI CACNA1C CACNB2 CACNB3 CACNG4 CACNG5 CCAR2 CDC25B CDH9 CDK10 CGNL1 CLDN11 CMKLR1 CNNM2 CNTN5 CNTNAP2 CSMD1 CTR9 CTSF CWC22 DCTN1 DGKH DIPK1A DISC1 DMTF1 ENOX1 FAM110B FAM110C FBLN1 FICD FKBP5 GDNF GMPR GNAI3 GRIN2A GRM7 HLA-B HLA-DMA HLA-DMB HLA-DQA2 HTR2A IL12A INTS7 IRAG1 IRF8 IRX1 ITGA11 ITIH1 ITIH3 KCNMB2 KCTD15 LAMP3 LIG4 LMAN2L MARK1 MATN1 MCTP1 MGAT4A MMP16 MRPS23 MSI2 MUCL3 MYO10 NALCN NCAN NCKAP5 NEUROD6 NFIA NT5C2 NUDT12 NUMB PALB2 PBRM1 PCLO PDE10A PGPEP1 PHF8 PNRC1 POLR1H POMGNT2 PPM1M PRSS35 PSG6 PTPRU RASGRP1 RERE RIN2 RIPK2 RORA SAA2 SAA2-SAA4 SCHIP1 SH3YL1 SHH SIM1 SLC35F4 SLC6A15 SNRK SP4 SP8 SPATA33 SPTLC1 STT3A SYNE1 TCF4 TENM4 TENT2 TLE4 TLR4 TMEM132C TOP6BL TPH2 TRANK1 TRIM26 XBP1
Column: mmc17.xlsx-296-Genes
Caption: shared some molecular profiles with “episodic mood disorders” (ICD: 296) in NC10.M01 (Fig. S19, **Data S18**)  Data S18The first-neighbor PPI subnetwork of the genes with 296, 487 and 480

Genes (10): ABCG5 ABCG8 CLDN14 INS OCRL PAX4 SLC34A1 SLC7A9 TBX18 UMOD
Column: mmc12.xlsx-Sheet1-Unnamed_2
Caption: Data S13The most significant shared genes with betweenness centrality in NC04 & NC17

Paper: PMC6013753
